Source: Rummagene, which extracts columns of genes from supplementary tables. Genes are given as human symbols even where the study used another organism, and not in the table's order.

Genes (10): IL1B, PRDX1, IL6, HSP90AA1, STAT3, NFKB1, TXN, HSP90AB1, SOD1, HSPA8
Column: v1.xml-Table_4-Protein

Genes (13): GPX1, NFKB1, HSPA1A, SOD1, HSPA8, CAT, DNAJB1, HSP90AB1, IL6, HSP90AA1, AQP1, TNF, TXN
Column: v1.xml-Table_6-Gene

Paper: PMC13513025
